Paper: PMC8593836
Gene lists read by software from the paper's tables and supplementary files (Rummagene). Names were converted to human gene symbols, whatever the organism studied; row order is not kept.

Column: mbio.02907-21-st002.docx-0-Gene_Symbol
Genes (10): APLNR, ACP5, NAP1L3, CPA3, HSD17B2, CLSTN2, NOSTRIN, SPP1, ANK3, MYH14
